Gene lists read by software from the paper's tables and supplementary files (Rummagene). Names were converted to human gene symbols, whatever the organism studied; row order is not kept.

Genes (440): ENHO SUB1 TFPI TUBB PLOD1 SEPTIN4 PYGL LAMA4 LCP1 CITED2 RNF128 MTSS1 UBE2H SNAI1 MTA3 RPL12 PICALM LIMA1 NAP1L1 MRFAP1 FBLN1 TRIM27 APBB1IP NOMO1 JAM2 TNFRSF9 HPGD IRAK2 PAPOLA CKB PXN JDP2 ERCC1 CAB39 ARHGAP21 ITGA1 ZWINT NCK1 GNA14 BSG TTC3 ODC1 ZBTB10 NEU2 SVIL ARPC4 IGSF3 NKD1 RBBP7 PEG3 BZW2 KLHL2 PITRM1 HS3ST6 DGAT1 ZNF706 FGFBP1 NECTIN2 RAD21 GYS1 SRD5A1 SMAGP ADIPOQ PINK1 GNB1 MAN2A1 MSL3 CTNNBIP1 MYO10 HSDL2 IVNS1ABP RGS5 KRT18 USE1 NPM1 TP53I11 TMEM138 AHDC1 CDX2 FCRL6 RALBP1 S1PR2 CAPN15 RAP2C APOBR INTS6 AGRN PARP1 GATA3 APC ACSS2 LSM5 CFL2 TAF7 CDH5 SLC39A6 EML4 PLET1 FN1 NID1 HMOX1 COL4A1 PPP1CB PUM2 DYRK2 RGS16 TPM2 RPS6KA2 HDAC4 PCSK6 NOSTRIN BEX3 KLF4 NRIP1 ANKRD33B KRT8 CDKN1C GALK1 PHACTR1 VCF1 NOS2 IL2RG CCDC88A PIK3CB LAMC1 FSTL3 NSUN2 SLC38A2 SEPTIN5 SMS LGMN TMSB10 CUL7 ALAD DDX3X RIPK3 EFNA1 CKAP4 CALD1 PGF TPST2 FAM78B SIN3B SCAP HNRNPH1 ICAM2 GBE1 NET1 ARHGAP8 KRT7 MAP2K1 SERPINE1 PPARG EIF1AX PLEC ST6GALNAC2 ATXN10 UBR4 PLEKHJ1 DNAJB1 CSNK1E TMOD3 MBD1 COTL1 MAP9 MMP1 GRB2 PTPN12 AHNAK SERPINH1 PARVA NEDD4L NSD2 ETS2 C1QTNF6 CD47 NFATC4 KLHL13 EFNB1 FGR RASSF8 ARL16 WWTR1 PALM GKAP1 CDC34 DAAM1 BASP1 IGF2BP2 PCDH12 TMEM109 ANXA11 IER3 NIBAN2 TAF7L PELI3 DUSP9 IGFBP2 TPST1 YWHAZ STX2 FURIN RPL4 ST6GAL1 MAN1A2 NSMCE1 BCL7C EIF4A2 B4GALT5 MEX3C GNG12 DUSP14 CFDP1 FERMT2 FAM3C CA2 SLC16A3 LONP2 IQGAP1 NFKBIA RPS4Y2 HSD17B2 LRRC8C STAG1 C5AR2 BIN2 EZR FBLIM1 YTHDF1 HDAC1 RPN2 CXXC1 EIF4E3 CMAS LDLR ITGB6 IGF2 KRTCAP2 CLN8 CPXM1 NCAM1 LAMA5 TBC1D9 P4HA2 CORO1C DDB1 PTBP3 SERINC2 CYP17A1 BARX2 DNAJB6 C1GALT1 ALKBH5 ARID1A NABP1 LRRC8D SBSN RAP1A SLC38A4 GNAI3 CREM SEC14L1 CADM1 EIF4EBP1 CTSV ADGRG6 SRC TMEM132E VCAN ADGRG3 DPP3 AMOTL2 PKIB FCRLA TLN1 HIC2 CHSY1 NONO STBD1 ARF6 RAB11FIP1 SRMS EFCAB14 DHRS9 TATDN2 AFAP1 USP32 PKP4 NFX1 FHL3 AFMID RCN2 RAB6B ADARB1 RPL24 CUL1 FAM110B PRPF19 ARID3A SEMA6D PLK2 CYRIB FOXO4 KDM1B CCHCR1 LUZP1 MMP12 PELO YWHAQ ABCG1 HK2 CDC42BPB NSD1 VASP BTG2 SOS2 DDIT4 JADE1 CREB5 WIPF1 CSRP1 MMP15 ANKRD17 BRWD1 ERO1A PDLIM7 SERHL2 FABP3 ITGAX GPC1 GSTP1 DYNLL2 FLNB MPZL1 ADAMTS3 ACTN1 PPDPF USP9X NUCB1 TMEM254 SEMA4C RPL22L1 FBXW8 CIB1 PDLIM1 DIAPH1 CD24 PLEKHG2 LRRFIP1 ARHGDIB ANXA2 NCOR2 SMTN UNC5B PTPRA SNORC KCTD10 ITGA5 TNFAIP8 PGLS TFAP2C MGAT4B RASSF4 A4GALT B4GALNT4 PPP1R3B MAGED1 SLC2A8 CEACAM3 JARID2 ADAMTS9 LAMB1 TCF4 SIPA1L2 NUAK1 SERPINB9 DAB2IP RNF126 PAM EIF2B2 EIF4B NEK6 SLC2A1 MPZL2 MACROH2A1 NR2F6 MPHOSPH6 RNF34 ASH2L DMKN MTHFD2 CSNK1G2 CRISPLD2 CD200 PFN1 VCL TOR1AIP2 SLCO2A1 CREB3 NPPB CDK17 PNRC1 JUN OCEL1 RGS17 DST CYP1B1 MBNL3 CLSTN3 GALNT6 DBN1 BEND5 CMTM5 CD164 GHRH KCTD17 ZYX SRI ASPNAT FAM89A SRSF6 MORF4L2 CFAP20 TXN TAGLN2 S100A11 ADA PARVB CD82 CITED1 CGNL1 DSP RACK1 KLHL22 NGEF ASCL2 LPA JUP ARPC1B TSPAN33
Column: pnas.2210633119.sd04.xlsx-GenesInHumanDats-Dataset_S4_Markers_of_rat_TBC_clusters_and_indicator_of_expression_in_human_EVT_data

Genes (386): CXCL11 CCL2 LCN2 CD72 BTC COL6A1 PTPRS DLL1 NTF4 COL5A2 AXL ERBB3 WNT4 ACKR2 COL19A1 NRP2 ADORA2A COL11A2 PTGER2 CHRNA7 ESAM FGF1 KLRG2 LRPAP1 EPHB4 PROS1 HGF WNT11 HLA-DPA1 APOE BDNF PTGER1 APP MERTK EPHB2 MET COL3A1 LGR5 ICAM2 NRG1 CDH5 TNFSF10 CSF3 TYROBP SLIT1 MADCAM1 CLU CSF2 TTR THY1 NOTCH2 CD160 COL11A1 PDGFA FGF18 TNFSF18 ADIPOQ UCN KISS1 CCL5 COL16A1 CD28 VEGFA NECTIN1 SCGB3A1 ROBO3 FGFR3 PDGFRB CD74 ADRB2 VIP TNFRSF1A IFNE CXCR2 GDF11 COL26A1 COL4A1 JAM2 NRP1 CXCL13 DLL3 FGFR2 CX3CR1 COL6A5 COL17A1 TFF1 WNT5B PLXNC1 EPHB3 AGT NMB EPHA1 POMC KIT TGFBR3 PSPN ADGRL1 CDH1 CCL21 LAMC1 COL5A1 APOB FLT3 C5 COL4A2 TGFB2 TNFRSF1B SELL ADM2 CCR3 CDH2 THBS1 RSPO3 PPARG CD80 COL4A6 LAMP1 PMCH NOTCH3 PTGFR FLT4 NPPA GPR37L1 FAS NRTN COL18A1 CNR2 TFRC FGF2 GRIN2A WNT8A KDR NTS CDH6 CD55 TNFSF9 CD40LG TNFRSF13B FTH1 TYRO3 CTLA4 DLL4 NRG2 NXNL1 PLXNB2 TNFRSF13C FCER2 COL4A5 CRTAM ERBB4 EPHA3 ATP6AP2 JAM3 TNFRSF11B CDH3 HTR4 TAC1 PDGFB WNT7A SCT NECTIN2 PTPRU BMP7 GNRHR CD40 SFRP1 LEP NPR2 ARTN PLAUR COL9A2 HTR2A PENK LRP5 WIF1 EPOR LAMA3 ESR2 ACKR3 GRN TULP1 RAMP3 FGF10 HTR2B WNT2B EGFR SFRP5 IL16 GNRH1 IL1B NOTCH1 NGF EPHB6 WNT7B GHRH FLT1 COL8A1 NPPB DSCAM RSPO1 EFNA5 NGFR CXCR3 EFNB2 CCL11 GUCY2C CD48 VEGFD PTGER3 APOA1 CALCB PPY FGFR1 COL8A2 SPP1 IFNG PDGFRA COL28A1 LTA CRHR2 TNFRSF21 NTRK2 COL12A1 ADGRG5 RORB COPA FN1 MDK PTN LGALS3 TGFB3 TNFRSF8 DHH PLXNB1 NCR3 BMP2 PTPRC PRLHR IL6 TIGIT GRIN2D LEPR COL27A1 VCAM1 FGF7 ICAM4 FFAR2 RBP4 SEMA4A EFNA2 NAMPT SEMA3E CCL24 GPR37 DLK1 TNFSF13 AVP GPR75 SLIT2 NMU EREG WNT5A UNC5C CXADR EDA ASGR2 CXCL14 CMKLR2 PLAU BTLA CD46 COL4A3 PODXL TNFSF4 PLA2G2A CALCA AGRN LGR4 CD70 L1CAM COL1A1 MST1 COL6A2 NPR1 COL6A6 PVR NTF3 CCL19 PROKR2 CSF1 TAFA4 CADM1 UNC5B FRZB TEK SEMA7A EPHA4 PTH ABCA1 HCRT LAG3 RELN EPHA2 GIP HTR1F ADCYAP1 NCAM1 CCR5 LRP6 CSF1R SELE DSC2 DSG2 SELP S1PR2 TNFSF15 PLD2 PTH1R KNG1 EPHB1 SFRP2 C3 EFNA4 DRD4 F2 PYY APOA2 COL13A1 COL5A3 AR WNT3 NOTCH4 COL9A1 CD44 CXCR6 TBXA2R DRD1 EFNA1 LRP1 TNC WNT2 CCK WNT1 CD27 TNFSF12 PTGER4 IGF1 ESR1 F11R OXT TNFRSF17 VDR JAG1 SFRP4 IGF2 IL24 CADM3 CCR10 TACR3 ICAM1 WNT9B ADM GDNF CXCL12 CCRL2 TREML2 TGFB1 NTRK1 IAPP GPR19 VTN TNFSF14 TIMP1 APLNR WNT16 NTN1 NTSR1 NPR3 FBN1 CSPG4 COL14A1 CXCL10 HTR1B CD96 ANGPT2 CMKLR1
Column: pnas.2210633119.sd02.xlsx-gd15_5-adjPvalues-gene_a; pnas.2210633119.sd02.xlsx-gd15_5-means-gene_a

Genes (390): TNFSF8 SEMA3A AMH VDR CELSR3 PROKR2 EFNB2 RORC JAG2 ROR2 BMP2 APP CYSLTR1 GHRHR GUCA2A NR1H3 TNFRSF1B HCRTR1 CDH2 WNT3 MARCO WNT6 GDF11 TNFSF13B FGFR1 CXCL9 CCR5 EPHB3 BMP6 FGL1 CR2 BMPR1A TGFA ADIPOQ IL10 IL34 CDH6 CADM4 TAFA4 OXTR LDLR NTRK1 AREG LGR6 NMUR2 PTN UNC5A IL24 DLL4 IL25 CSF2 TIGIT EFNB1 CCL5 VEGFB NSMF ERFE IL38 SLAMF1 SEMA4C P2RY6 WNT7A RARRES2 ACKR3 IGF1 EPB41L1 FGFRL1 VLDLR PTPRS EFNA5 ADRA2B LEPR PTPRR TGFB1 IL17C HRH4 NTN1 GNRHR APOA1 TYRO3 DLL3 COPA TNFRSF25 CXCL16 C3AR1 PDGFRB WNT9B NMUR1 CDH5 SFRP5 PGR IL36G HGF UCN2 NECTIN4 TACR2 CCKAR RSPO1 TAC3 WNT1 EPHA4 EPHA3 PTH1R EDAR ENHO GPRC5B SORT1 BDKRB2 GPER1 ALK FGF9 ESR2 ANGPT4 EPHA1 PLAUR AGTR2 NR1H4 EDA2R PDGFD SEMA6A WIF1 ERBB3 REN SFRP1 WNT11 CXCR3 GDNF EPHB1 GDF7 IL36B TNFRSF9 PDGFC CCL27 NR1H2 CD244 GRIN2C CXCL12 IL2 SLC7A1 HRH2 NR1I2 ADGRE5 GPR17 SLURP1 SELE TAFA5 CADM1 CXCR4 C5AR2 NPR1 OPRM1 CCR10 ADCYAP1R1 CSF1R LTBR LRP1 THBD GRN NPY1R GDF6 LRP8 INHA CNTN1 FLT1 FASLG SOSTDC1 IHH CDH3 GIPR CNR2 EGFR GAL PLXND1 EPGN VEGFA TNFRSF17 GAS6 WNT5A NELL2 CCR8 HRH3 IDE SEMA3C OSTN ADRA1D UNC5B C5AR1 F11R CD96 ANTXR1 NGFR AIMP1 CD22 BTC PPARA IL16 SFRP2 OSM PTGER4 KITLG EFNA4 SIGLEC15 LGR4 MERTK HRH1 NOTCH3 KISS1R CCL2 ADGRG5 ADRA2A SFRP4 WNT16 BDKRB1 PROK2 CCL7 TGFBR3 CLCF1 EPHA5 CD34 NOTCH2 BMP5 SEMA4G ROR1 KDR CADM3 WNT10A CRHR2 NTRK3 NTN4 CCL11 NPR3 VIPR1 WNT2B SEMA3F RIPK1 CXCL6 GLG1 WNT8A FGFR3 VEGFC FRZB FAS ADM SMO SEMA6D IL13RA2 IL18 RORA CNR1 CSF3 IL15 HFE ROBO2 CD83 CD70 NRG4 NTS NPPC CCL28 NETO2 TNFSF10 AGER TNFSF13 TNFRSF18 CCL8 SEMA7A DLK1 MCHR1 CSF1 CD44 GPI LIF TEK NTRK2 CD276 RSPO3 MRC1 ERBB4 PGF RORB CX3CL1 IL1A TNFRSF14 NECTIN3 CNTF JAM3 ROBO1 ADRB2 BMP4 IL6 MST1R TNFRSF4 DDR1 WNT7B NTF3 GPR55 EPHA2 MRC2 ARF1 CCL26 SELPLG IL1B CD80 GDF3 IL20 IGF1R IL33 NMBR TFF1 ANGPT1 APLN SCTR SELL DSG2 ADRB1 STRA6 ADRA1B FAM3C L1CAM NOTCH4 NR3C2 HBEGF LSR DKK2 EPHB2 WNT2 CCR3 AVPR1A NPY5R NTF4 PTH2 WNT4 DSC3 NECTIN2 NPPB SEMA4D IL17F SCARA5 ESAM BDNF NPR2 CD40LG FGFR2 ESR1 AR ITGAL BMP15 SLC22A17 AGRN TNFSF9 NECTIN1 NAMPT BMP7 NCAM1 PTPRK TNFRSF1A CD86 NOTCH1 ADRA1A FLT3LG EPHA7 LTB4R IGF2R GDF10 FLT4 CCL19 GUCA2B PRLH BAG6 AXL CSF3R NRG1 WNT5B ACKR4 APOBR JAG1 PDGFRA IL1RN FGFR4 EFNB3 ADGRV1 PODXL2 PSAP TNFRSF12A PTPRZ1 VIPR2 OPRD1 XPR1 CD274 EPHB4
Column: pnas.2210633119.sd02.xlsx-gd15_5-adjPvalues-gene_b; pnas.2210633119.sd02.xlsx-gd15_5-means-gene_b

Genes (23): NAMPT CD74 GRN FLT1 TNFRSF1A IGF2 LCN2 AGRN CDH5 COL4A1 EPHB4 COL12A1 FN1 PLXNB2 LRPAP1 VEGFA TNFSF13 LAMP1 ESAM COPA EFNB2 COL18A1 NOTCH2
Column: pnas.2210633119.sd02.xlsx-gd15_5-significantMeans-gene_a

Genes (20): TNFRSF1A SLC22A17 FAM3C SORT1 VEGFA COPA PGF P2RY6 EPHB4 GRN SEMA4C IGF2R NCAM1 ESAM EFNB1 FLT1 FASLG DLL4 CDH5 APP
Column: pnas.2210633119.sd02.xlsx-gd15_5-significantMeans-gene_b

Genes (396): FRZB TNFRSF1B NECTIN1 WNT9A PLXNB2 COL5A1 TNFSF13 CXCL14 AGRN NTRK1 COL5A3 WNT7B CADM1 TFRC PTGER2 CD80 DSG1 COL6A5 ADIPOQ CCR4 NTF4 LRP1 CCL11 IFNE KDR GRIN2D WNT2B EPHB3 GDNF COL12A1 COL26A1 ACVR2A MST1 GNRH1 PROKR2 SSTR3 COL8A1 ERBB3 NOTCH2 CCR10 PENK CCR3 COL27A1 MERTK SELL COL6A1 CDH7 SELP GFRAL TBXA2R GPR75 SFRP5 HTR2A S1PR2 CD28 LGALS3 TNFRSF11B DRD4 NOTCH3 MADCAM1 TULP1 CXCL12 FTH1 APOA1 CTLA4 ICAM1 EFNA5 APP LAMA3 CCL5 RSPO3 LCN2 CCR7 RSPO1 CXCR2 APLNR PDGFRA CD96 LAG3 COL4A2 DSCAM TNFRSF17 RORB GPR25 GNRHR VCAM1 COL9A1 C5 LGR4 KNG1 CD44 TNFRSF13C NTN1 KIT VEGFA EFNA4 CADM3 WNT2 COL17A1 PTPRS ERBB4 IAPP TNFSF4 C3 ANXA1 NGFR CLU POMC BTLA SSTR2 COL18A1 TNFSF14 ANGPT2 LGR5 CXCR6 CD48 NRP1 DRD1 COL4A3 COL28A1 SPP1 VEGFD WNT5A BMP2 RELN PDGFB PDGFRB ADGRL1 NOTCH1 CD70 GUCY2C TACR3 AXL PYY COL14A1 SLIT1 GIP NECTIN2 NTRK2 TGFB1 GPR37 ADORA2A NTSR1 UNC5D DLK1 TNFSF15 AVP EFNA1 WNT4 FGFR1 LAMC1 CD46 EDA NRP2 CMKLR1 PLXNB1 EPHA2 ASGR2 PROC LTA PODXL CCK BDNF TNC PROS1 EPHB2 CXCL17 GRIN2B ADGRG5 NPPA GRN HTR2B DLL3 FAS CCL24 MET TNFRSF13B FFAR2 TGFB2 COL6A6 CD40LG SEMA4A VDR WNT3 PPY DLL1 BTC VIP PTGER3 WNT8B CRHR2 EPHA3 ESR1 SEMA3E CALCB ACKR3 TTR FLT1 APOE CD40 PRLHR ADCYAP1 SELE DHH EPHB4 F11R IL1B FN1 CALCA CSF1 TYRO3 COL3A1 CMKLR2 UNC5C COL19A1 PTGFR TNFSF12 ARTN NGF TEK GHRH CD74 EREG COL1A1 TNFRSF21 WNT1 FLT4 GPR37L1 COL13A1 CSF1R CD27 EFNB2 AR LEP RBP4 SSTR4 THBS1 CDH2 CXADR FGF1 JAM3 CCR5 EFNA2 TNFRSF8 CRTAM JAG1 WIF1 HTR1F CSF2 PPARG COL4A1 APOA2 FGFR2 COL5A2 ICAM2 CDH6 FCER2 WNT9B IFNG IL6 LAMP1 COL11A1 SCGB3A1 EPHB6 CCRL2 PTPRC CHRNA7 CSF3 CCL19 CNR2 FGF7 VTN CXCL11 HTR4 NTS PPBP SFRP2 PTH ATP6AP2 TNFSF18 CDH3 KLRG2 GRIN2A FGF2 GPR19 TNFSF10 WNT5B NRG1 PTH1R CCL21 EGFR WNT16 HLA-DPA1 NPR3 NPR1 NOTCH4 NPR2 UNC5B PVR CCL2 PLAUR DSG2 FLT3 COL11A2 SFRP4 INHBC EPOR CSPG4 ABCA1 PTGER4 TREML2 EPHA4 NMU CER1 LRP5 EPO HTR1B PLXNC1 NPPB SEMA7A CX3CR1 CCL22 TAC1 TIMP1 NRTN ESAM FBN1 TNFSF9 PTGER1 IL16 NAMPT ADM2 PDGFA HGF PTH2R TNFRSF1A CXCR3 LRP6 L1CAM GCG BMP7 CDH5 THY1 FGF18 EPHB1 NCAM1 ICAM4 CD55 COL16A1 ROBO3 MDK NTF3 PSPN CXCL13 NRG2 TFF1 PTN PLAU SCT CD72 SLIT2 COL9A2 PDYN TYROBP LRPAP1 IGF2 ADRB2 NCR3 TGFB3 ACKR2 UCN COL6A2 EPHA1 JAM2 CDH1 CXCL10 PLA2G2A COL4A5 CD160 GDF11 CRH SFRP1 TIGIT COL4A6 COPA WNT11 RAMP3 IGF1 COL8A2 AGT DLL4 PLD2 FGF10 NMB DSC2 AGRP
Column: pnas.2210633119.sd02.xlsx-gd19_5-adjPvalues-gene_a; pnas.2210633119.sd02.xlsx-gd19_5-means-gene_a

Genes (398): WNT16 ADGRE5 VEGFA CCL7 CD80 WNT5B GUCA2A AVPR2 LRP1 TIGIT EPHA7 SLURP1 LGR6 PSAP SCTR APOA1 WNT3 ADGRG5 CCR5 CDH2 EFNA5 SEMA4D SMO NRG4 IL6 CCL17 NTN4 PDGFD NETO2 TNFRSF12A NTF4 CD40LG TAC3 WNT5A AR CLCF1 IL25 HRH3 SELE MERTK GAL C5AR1 NR1H4 PGF RORC AIMP1 CCR4 TNFRSF9 CYSLTR1 SFRP2 SLC22A17 VWF NMUR1 IL1A IL15 CCL27 CXCL12 MSTN PODXL2 PTPRZ1 EPHA4 TNFRSF4 CNTF DKK2 ACVR2B PROK2 NAMPT IL16 L1CAM IL33 CCL5 NPPC SEMA6A NRG1 OPRK1 SOSTDC1 ADRA1B FGFR2 BMPR1A NECTIN3 GRIN2B SEMA6D FRZB DSG2 CD244 NOTCH1 WNT11 IL36B FLT4 NPY1R FAM3C ERFE IL10 ERBB3 OSM IL36G PTH1R CCL8 BMP5 IL2 P2RY6 SEMA4C ENHO CDH3 VIPR2 EPHB4 SEMA7A SLC7A1 NOTCH3 ESAM IL17F BAG6 WNT2B CNR1 EPB41L1 TGFBR3 GLP1R CD70 PDGFRB AMH GCGR CNR2 CD86 BDNF NTRK1 NSMF VIPR1 IGF2R IL38 NTRK2 TNFSF10 IGF1R ESR1 CSF3 EFNB2 SELPLG GRN MC5R CXCL9 PTPRR CD44 GNRHR CNTN1 IHH INHBC PTGER4 ADGRV1 GUCA2B ANTXR1 CCR3 NMUR2 SEMA3C FGFR4 TNFRSF1B MST1R GPR55 ROR1 GPRC5B NR3C2 FASLG DLL4 HGF UNC5B JAG2 NR1I2 PPARA CCL11 TNFRSF1A TFF1 PTH2 IGF1 ROR2 CCL2 ALK FPR1 EPOR FGF9 NOTCH4 LTBR SFRP4 SFRP5 ADCYAP1R1 IL34 HRH1 WNT8B CXCL6 FAS CADM4 CCR10 EPHA1 STRA6 KDR WNT1 ADRB2 EPGN FGFR1 WNT9B CDH5 GDF10 CER1 ACKR3 MRC1 DSC2 APP SELL EFNB3 NELL2 ADRA1D CADM1 TNFRSF14 NPR1 LEPR AXL LTB4R WIF1 RETN KITLG NGFR BMP15 NPR2 TNFRSF18 C3AR1 CCKAR GDF6 AGER RIPK1 CCL28 BMP6 FGFRL1 SIGLEC15 DLK1 HRH2 EDAR EDA2R RARRES2 CADM3 CCL26 NECTIN1 BMP2 SORT1 NMBR GRIN2C NR1H2 WNT4 EPHB2 CELSR3 UCN2 HFE CSF3R WNT6 OSTN AGRN GDF15 EPHA3 GDF7 CCR7 NPR3 BDKRB1 REN PTPRS GPI SEMA4G XPR1 COPA NECTIN4 CD83 NTN1 ARF1 TGFA CX3CL1 CSF2 GLG1 TEK F11R GDF11 NTS AVPR1A TNFSF13 CCL19 GDF3 PROKR2 PTPRK RSPO1 PLAUR IL13RA2 TNFRSF25 CXCR2 APLN PLXND1 NTRK3 VEGFB SLAMF1 DDR1 WNT7B NPPB C5AR2 EPHB1 NECTIN2 INHA ADRB1 MRC2 VEGFC GIPR SCARA5 IL1RN SST TNFSF13B NOTCH2 ERBB4 NPY5R FLT1 NCAM1 HBEGF VDR UNC5A EFNA4 ROBO2 CD96 IDE FLT3LG AGTR2 ADIPOQ CR2 ADRA2A TAFA5 EPHB3 AREG TGFB1 CDH6 ROBO1 BMP7 FGF8 PRLH PROCR CD276 PDGFC ADM TNFRSF17 PTH2R SFRP1 ITGAL DLL3 RORB CSF1R IL1B LIF NR1H3 RORA EGFR TNFSF8 NTF3 CD34 CDH7 CCR8 CXCL16 RSPO3 TYRO3 BTC LSR WNT2 BMP4 SEMA3F CD274 EPHA2 ADRA2B EFNB1 BDKRB2 PDGFRA GAS6 ACKR4 LGR4 ANGPT1 ADRA1A CRHR2 TACR2 SEMA3A FGL1 PTN VLDLR GHRHR JAM3 ANGPT4 EPHA5 PGR DSC3 OPRD1 CXCR4 TNFSF9 IL18 JAG1 CSF1 WNT9A CD22 GPR35 LRP8 GDNF MARCO CXCR3
Column: pnas.2210633119.sd02.xlsx-gd19_5-adjPvalues-gene_b; pnas.2210633119.sd02.xlsx-gd19_5-means-gene_b

Genes (43): FLT1 CLU NOTCH2 LAMC1 IGF2 ESAM COL18A1 COL12A1 NPR1 PLA2G2A PDGFB LCN2 COL4A1 LRPAP1 PROS1 EPHB4 EFNB2 NOTCH1 GRN VEGFA FN1 VEGFD CXCL14 PLXNB2 TNFRSF1A NRP1 CXCL11 FBN1 CDH5 JAG1 NRP2 TGFB1 WNT4 COL4A2 SPP1 NAMPT CD74 TNFSF13 C3 AGRN COPA SEMA3E TYROBP
Column: pnas.2210633119.sd02.xlsx-gd19_5-significantMeans-gene_a

Genes (36): WNT4 CD44 IGF2R COPA NPPB ACKR3 RORA APP FASLG TNFRSF1A JAG2 NOTCH2 IDE SORT1 AXL DLL4 ESAM FRZB KDR NCAM1 SLC22A17 PDGFRA EFNB1 FLT1 C5AR2 FLT4 P2RY6 CXCR4 EPHB4 PGF ADIPOQ PLXND1 CDH5 VEGFA SEMA4C TGFBR3
Column: pnas.2210633119.sd02.xlsx-gd19_5-significantMeans-gene_b

Paper: PMC9565169
